Paper: PMC11401384
Source: Rummagene, which extracts columns of genes from supplementary tables. Genes are given as human symbols even where the study used another organism, and not in the table's order.

Column: 12903_2024_4866_MOESM1_ESM.xlsx-Sheet_1-Unnamed_1
Genes (1776): LAMC3, UPP2, IYD, PSD2, MYO5C, FBLN2, PRKD1, IL18, RNASE2, TMEM71, S1PR1, MRAP2, SLC24A5, TDRD10, KCNS1, NRXN2, HYAL1, COL24A1, WDR17, IL17RB, SYT14, ASPN, GPC3, PCDH19, LHX8, PBK, ITM2C, TNFAIP6, RGS18, PKN1, NPR3, SNX10, B4GALNT2, PRKX, KCTD12, CYSLTR2, FNDC1, LCE3D, CPNE4, FAM43B, SV2B, PLAT, TM7SF2, MXRA8, LRRC17, DCAF12L1, WFDC5, KCNK13, COXFA4L3, NTNG1, TGM3, LRRK2, ACY3, GALNT6, P2RX6, GRHL1, ALDH3B2, WNT2, CENPK, SLC6A11, PRKG1, COL19A1, PRDM8, BEAN1, SCARA5, DCT, NICOL1, TMEM119, F2RL2, ADCY2, VCAN, DIPK1C, CRACD, MFAP2, EMILIN1, PPM1E, LAMA2, RCN3, GPR63, RAET1L, SDC2, ABLIM2, CCDC188, GRIK5, ZBTB7B, ENPP1, ZNF423, PRRX1, MUC12, HBA2, ABCB4, FBXL7, ADAMTS3, AMDHD1, DCHS1, ENPP6, ITGB5, TMEM221, USP44, NID1, OMD, IGFL2, DZIP1, CLDN4, SLC12A1, WIPF1, TICRR, LYPD1, PLK1, AKR1B10, PRSS12, VSNL1, CEP112, AKR1C2, OR7C1, NALF1, KIF11, EPS8L1, SPATA13, C1QA, IRAG1, RNF150, LAMB1, SLIT3, GJB6, CYTH4, MELK, SH3RF3, GPR171, AMIGO2, SAMD4A, FAM3B, DSP, ZFPM2, LCE1F, FOXF1, SLC4A4, CD96, MAD2L1, PDGFRA, CDCA8, NAT16, P4HA3, ECRG4, HSD11B2, CBX2, RUMY3, PHYHIP, ADGRA2, NEK2, VIPR2, ELOVL2, MRPS24, IZUMO1, KIF4A, ROBO3, TPX2, CFAP57, CYP4B1, THPO, SNAI3, FOXQ1, KRT78, SGPP2, HPSE, SPTBN2, SYTL5, DEPDC1B, RRAD, APOE, STARD3NL, KIF21A, BUB1B, THY1, GAS1, RUFY4, STK31, GZMM, ASIC2, HHIPL1, SLC16A6, ST3GAL5, COL8A1, CILP, PACSIN1, UBE2C, ASTN1, MYEF2, FSD1L, GIPR, GRHL3, MKX, LHFPL6, CHGB, MCF2L2, MS4A6A, BMP4, DSC2, FAM240A, FBXO39, GDPD2, QPRT, BARX1, JPH1, EPHX4, ITGA1, OSR2, HMMR, SLC12A5, ADH7, PARP15, MLC1, ZC3H12B, TMTC1, GASK1A, SPARC, CXCR3, KCNA3, COL1A2, C6orf141, KRT6B, IGSF1, SPOCK2, GRM8, SYDE1, TMPRSS11D, PAX1, RAB42, TBX21, C11orf16, CABLES1, LRRC18, FAM78A, SIGLEC12, NID2, GGT6, TMEM176A, GAL3ST3, LGR5, PRF1, CACNG5, ZFHX4, AURKB, PKMYT1, ARHGAP4, GDF15, TRAF5, ZFR2, BHLHE22, CEP85L, ANKRD45, ECT2, PDZRN3, COL6A2, P3H3, DNAJB13, CALHM5, KIAA1755, FILIP1L, CHRNA2, STRC, TMEM59L, SULF1, CR1, ZNF488, HEPH, CXCR5, TRPM3, EPHA5, GSTA1, NQO1, ZNF296, AMER2, CNKSR1, NUSAP1, MND1, GOLM1, COL23A1, ERAP2, DAB1, MYB, LPO, ADAM12, SHD, C1QTNF12, EYA1, SIX3, SLC47A1, CPXM1, PPP2R2B, TIMP1, FBXO2, SPOCD1, AADAC, PIWIL2, LYPD6B, PLD4, COBL, PMEPA1, GYG2, TBXA2R, LY6D, KERA, COL11A1, ALX1, ALPK2, RAP1GAP2, CDKL2, SOX13, RNF180, DGAT2, LGI3, TUBA1A, FZD10, RTN4RL1, CYP2C18, NKAIN4, EVA1A, KLK7, MEGF10, FSTL1, SGCE, COL6A1, ADGRB2, GFRA2, CLIP3, PDGFRL, SP6, FCRL6, ZYG11A, C1QB, DUSP6, GAB3, SHH, MYL3, NEK5, AKAP19, RHOXF1, SYNE1, C3AR1, VSTM4, FAIM2, TRPC3, ALDH5A1, EPB41L4B, PDGFRB, CKMT1B, CHST7, SLC25A10, ACKR4, PCDHGA12, ASTN2, NFE2L2, CCDC170, CELF4, JAM3, CHP2, STXBP5L, CD163, NTRK1, CASZ1, STUM, LDLRAD4, SNAP25, CDC20, AUNIP, TH, EDDM13, CEMIP2, SERPINI1, ARHGAP22, C11orf96, VNN2, CALML5, SP9, PPL, ITGA4, PAM, TWIST1, GRM4, LUM, DMGDH, TMEM200B, EFCC1, CTSK, PRRT2, CHRM4, CAPNS2, AZIN2, PPFIA2, C1QTNF9, GZMH, DRAXIN, EXO1, TRIP13, KPRP, CCR10, MLXIPL, ZNF578, STARD13, KIAA0319, IL18RAP, DNAI7, ENPEP, C3orf80, TMEM150B, CDC50B, CDR2, COL4A2, FAM3D, PAPPA2, PSAT1, SLC60A1, RGS6, HPN, RPRM, NKG7, GPR26, SLC4A8, KIAA1549, ITIH5, BGN, GYPC, NKX6-1, DAPP1, C1S, SLC2A12, CD6, IL11, SYT3, SNX31, PAQR5, GPR88, CD209, CCDC85A, TMEM154, PTGER2, ADGRB1, C14orf132, RIMKLA, TSPYL2, FCHO1, HIC1, GLTP, GPX2, LBR, RMI2, RIBC2, ESPNL, FRZB, APBB1IP, DGCR6, PDE1B, AXL, LOXL2, PI3, FCGR1A, SEMA3E, DOK2, JCHAIN, SMOC2, CCR1, CYP2J2, SAMD9L, CHN1, PMEL, SALL4, POLQ, SLC52A3, CATSPERZ, CD3E, LIF, LNX1, E2F8, MYBPH, GRB14, COXFA4L2, SERPINH1, CCNB1, C8orf48, PCOLCE, PPARG, HSPA12B, NOX4, EDN3, CDK1, TM6SF2, SPRR2D, SCUBE1, COL3A1, CIDEA, LPL, ATP1B1, CCDC177, TENT5B, GSTM3, MYO1H, CKAP2L, CHRNA1, SEC16B, NRP2, PTGIS, KCNT2, GBP6, COL14A1, ROR2, GRIK4, SPRR1A, ADGRG6, GLRB, SERPINB11, ITIH6, KIAA1549L, PPARGC1B, PRDM6, HMGA1, CLMP, FAM131B, OGN, AEBP1, FRAT2, ADRA1D, CYTL1, C5orf46, DNAJC12, MICAL2, IGF1, SCARF2, PPP1R14C, CHRM3, PWP2, C3orf70, FGFR3, CDC25A, SPINK7, ADRA2C, ITGA7, FAAH, CERCAM, P3H1, SHISA4, MALL, DNAH5, LMO3, MOXD1, BICDL2, SLC25A5, GPR158, TGM6, ALDH1L2, SLC10A6, PLOD2, FNDC5, ESPL1, COL26A1, C1QTNF7, CDH26, VTN, LTBP2, POPDC3, POPDC1, TFPI2, SYCP2L, SLC2A10, SPRY1, ULBP1, MCF2, PIANP, SOBP, KIF2C, KLK6, F13A1, PTCH1, GABRP, DQX1, RUNX1T1, MUC15, TMPRSS11F, SFRP4, C2orf72, MDH1B, COL5A2, NELL1, LAYN, KIF14, TTK, CIMAP3, IGF2, CACNB4, CCL26, LRRN1, FAM222A, PAK3, NAV3, INHBB, VIM, ZCCHC24, CDC25C, SSTR2, FAM133A, ITGAL, EMID1, GAD1, MTCL3, SLC44A5, IQGAP2, KLHL13, CFAP91, HTRA1, TAGLN3, DYNLRB2, ODAD2, LOXL1, MGARP, SLC43A1, CYS1, RFTN2, VCX, BRINP2, CSTA, PIP5K1B, PDE3B, DAB2, CDCA5, KLRG2, HLA-DRB5, CHRD, NGFR, XPNPEP2, CD40LG, INSC, SLC1A7, TACR2, SAPCD2, RAD51, COL6A6, MMP8, KLHL4, SCEL, SFTPC, NPTX2, RGS11, DOK5, OPCML, PRSS35, EPCAM, LAD1, PLPP7, SLC9A2, LRRC4C, IL36A, SOX11, ANPEP, FAM162B, DMBT1, CYP2C19, IGSF21, AQP3, ZEB2, SLC8A2, RALGPS1, CDC45, PLXNC1, PID1, MPPED1, FAM25A, RAPGEFL1, CENPF, BPIFB3, KRT6A, LMNB1, THBS4, HSFX4, DEPDC1, NOVA1, PCLAF, LOX, LAMP5, RASL11B, VSTM2B, APELA, MRC2, MAP3K21, CFAP47, SYTL2, TMEM240, DNM1, LRRN3, ASRGL1, ATP8B1, COL5A1, KCNK7, BATF3, FBN3, IDO1, PRPH2, GBP1, MYCL, MAB21L1, GLT1D1, RUBCNL, SIGLEC1, C3, FAM111B, SHISA7, SOX2, SGCZ, SMPDL3B, GOLGA8H, MSC, DOK6, HSD17B14, ZDHHC2, ZNF385B, SEZ6L, ARID5A, MUC19, FOXM1, DSG1, UCN, ITGA11, CD300C, MRGPRX3, B3GALT5, COLGALT2, KRT1, UBQLNL, CYP26A1, DUSP15, ZCCHC18, NIBAN3, UGT1A7, PLXDC1, KLRD1, C14orf39, SH3KBP1, TMEM176B, EML1, ANGPTL1, SLC5A9, GSTM5, CHDH, MATK, DPF3, MKI67, RASSF9, APOBEC3H, PGD, COX7A1, FGL2, SOWAHC, LPAR4, METRN, DHRS9, MAPK8IP1, CTSF, LCP2, EOMES, CAPN6, ALDH3A2, KANK2, ANKRD18A, SERPING1, HMOX1, NTS, SCGB3A1, PLAC8, ARHGAP9, LCN2, VTCN1, ACTN2, RAB3B, VASH1, CD163L1, VCAM1, DPEP1, HOPX, PYHIN1, GUCA1A, IGDCC4, CADPS, LGALSL, MST1R, PDE5A, SERPINA3, GRIN2D, PTPN20, FRMPD3, SPTLC2, VSIG4, NXPH3, CP, IL36RN, TRPA1, CAMK4, SELPLG, CCL24, TIMP2, ANGPT4, SLC1A6, HCLS1, SLC6A4, GABRQ, STAT4, GABRA5, RGS7, PLA2G4D, IGFBP5, CYP26B1, CSF1, FAAH2, CPN2, CCDC184, AGAP2, SEC14L2, OR7A5, SLC4A10, ZNF273, NTN4, ALOX12B, KRT76, PLA2G4C, CCDC40, THSD7A, TP53I11, SLC38A3, MYH15, AMN, PHLDA1, SH2D1A, PRODH, CSPG4, TRABD2A, BIN2, A2ML1, ARHGAP20, SULT1E1, ATP6V1C2, CSDC2, LRRTM4, ILDR2, HAGHL, ZNF57, OLFML1, BEST2, HRH2, COL5A3, MXRA5, PI15, IGFN1, RNF144A, ACOX2, KCNQ3, ISL2, SPINK5, KLRB1, KLK10, IL2RB, COL9A3, GCNT3, SLC2A3, ANXA6, CAVIN3, SELENOM, LRRN4CL, KRT4, CYGB, CEP85, GBP5, SH3TC2, NCALD, ORC6, DSC3, TSPAN4, INHBA, FGF7, UCHL1, SGCG, SPRR2B, NWD2, DTX1, COL12A1, GPRIN3, PLA2G2A, PTPRO, ANKRD22, MANSC4, FCGR2B, CYP4F22, SERPINB2, SHOX2, HSD17B3, C10orf90, PCDH18, ANKRD35, PLA2G5, TIMP3, TRABD2B, KLHDC7B, PCDHGB7, FOXE1, CD8B, SEZ6L2, PRR11, SLFN13, NCAPH, UGT1A6, PCARE, CORIN, POSTN, HNF4G, RFX8, KCNJ5, GALNT15, ENTPD1, CDO1, ILDR1, FBN1, BUB1, CBLN2, DBX2, GEM, DYNLT5, GRID1, KRT81, NCAM1, NEBL, KLF5, SNED1, PPFIA4, MFAP5, CXCR6, ASPG, PLA2G4F, ST8SIA4, GPR15LG, KCNE1, GJB3, DIO3, ZNF469, ADAMTS19, SELL, MUC16, UGT3A2, DNAAF4, CPNE5, FUT2, MC3R, EVPL, CDH23, ENTPD8, TPPP, KCNQ5, PTK6, ZNF367, KCNA6, KLK1, ALDH1A1, ADAMTS7, CLSPN, JAZF1, GLDN, SERPINB4, CRYBG2, DUSP4, HCST, AKAP12, PPP2R2C, AGT, KRT86, TUBB2B, RNF183, AJAP1, PGLYRP3, LRRC10B, ITIH2, TMEM200A, KRT83, CILP2, COL16A1, SLC27A2, KLK11, PCDH9, MICAL1, FA2H, SOAT2, ALPL, SLC24A2, PDZD7, SLC15A1, JPH3, CAPN8, CCDC89, KIF18B, GABRR1, ECM2, HBB, STYK1, ESRP2, SYN2, DMRTA1, ATP13A4, RNF112, ERCC6L, WNT8B, CCNB2, UBE2T, NCAM2, CNN3, HS3ST5, ACSS3, TMEM92, LAMA4, TENM1, SGCD, ARHGEF40, ANGPTL7, XPA, DNAH6, SLC35F2, RAPGEF4, EZH2, PPEF1, SKAP1, SIRPD, NAP1L3, GNG2, MMP3, ESM1, SHISA9, NTRK3, CSMD2, CPQ, RSPO1, CST7, KRT3, CACNG2, MILR1, PLA2G4E, KLF2, PNMA6A, NCAPG, MAPK13, COMP, CYP4F3, GRIA3, NKX2-5, LRRC38, SLC35F1, MTARC1, GRIP2, UBE2QL1, EML5, WDR86, CDH11, KNL1, DACT3, LRIG1, PNMA2, CRLF1, CGN, KCTD16, EDA2R, FBN2, CD2, PLP1, CARMIL2, CENPM, TK1, CEACAM6, TCL1A, FAM171A2, CAPSL, JAML, BNC2, DDR2, OLFML3, GLRA3, TRAM2, GATA3, DLX2, SLC39A14, LRRTM2, EPHB2, NEIL3, CLEC11A, CRISPLD1, GINS2, GNAT1, LRP1, SLC41A2, INSYN2B, SERPINB3, SMOC1, DNAH2, ALDH3A1, ABCA8, SYT11, TMEM130, GABRA2, PTGES, FMOD, MMP16, OLFML2B, EPHA3, IQGAP3, S100P, TRIM16, SLC22A16, ARSL, OBP2A, IFITM1, GCKR, COL22A1, THBS2, PAIP2B, SSPN, SOX21, SDR16C5, RBP3, PRSS3, SPRR1B, ADGRB3, TUFT1, KCNJ6, CPE, TMT1B, DAAM2, NPPC, RASL12, IGDCC3, AMPH, NUDT8, SH2D2A, RBM46, PTGFR, MLLT11, F5, CENPI, PODN, CSF1R, RGS17, RCAN2, SPTSSB, DLGAP5, AK5, GPX8, CORT, ISM1, SSC5D, DACT1, FER1L5, SIGLEC11, TCHH, PDE3A, WDR76, COL6A3, SMTNL2, GUCY2C, SERPINB13, CFAP46, LGALS1, ESCO2, PAPSS2, CNFN, SERPINE1, HSPB2, PARD6B, INPP4B, CKMT1A, NPBWR1, MYO1F, DPF1, ITGB3, NDC80, CDK14, CHST11, SLC68A1, CHSY3, LRAT, MYL9, OIP5, NDST3, ASPNAT, PCDHB11, BPIFB4, DSG3, GPLD1, DIXDC1, HTRA3, SLC5A5, GLIS1, ACOT11, PDE7B, SLC16A10, CRYM, NRARP, SLC17A9, PIR, CDHR1, MYH14, FGF19, DMD, BICC1, ITGBL1, CTXN1, GZMA, CYP4F12, NMU, HCK, GMPR, SLC13A5, KCND2, RORB, NREP, KCNH1, GPSM2, SP7, CACNA1A, TMEM52, UGT1A1, STK32B, NUF2, BPIFB2, BSPRY, ZDHHC19, DPP10, CSMD1, ZAP70, TAGLN, IL4I1, IGFBP4, LCTL, NIPAL1, SBSN, MSX1, COL1A1, PTHLH, LRRC15, SEPTIN3, LONRF2, CKB, MAEL, TRIM46, CD274, GRAMD1B, PF4V1, CAMK2N1, PAK5, ASPHD1, RDH12, RAB3IL1, ST6GALNAC5, SARDH, NRK, MAP1B, ZNF80, ADORA1, CATSPERT, DPP6, HMCN2, RASGRF2, ADGRG5, RARRES2, PRR16, KIF20A, FOXF2, FRMD7, MMP9, PLEKHA7, CNRIP1, CPZ, FAP, PDGFD, PLCB2, SPOCK1, HECW1, GTSE1, MFGE8, SLC16A14, RASSF4, ENPP5, SKA3, C1QTNF2, DCC, TMEM184A, ZNF683, MRGPRF, PAEP, ICOS, SPRR2G, CREB3L1, GSC, SCML4, PITX2, OLIG3, SEMA5B, SAMD11, PCDHAC2, GPC6, C12orf56, MELTF, UHRF1, IL1RAPL2, GAP43, SPRR3, C11orf87, SULT1C4, CACNA1G, GNAZ, RSPO3, DPT, TTC22, ZNF365, SCN1B, GPRASP1, ERMN, TRPV3, CDYL2, LIMD2, MYBL2, ACAN, KIF21B, ZEB1, DNALI1, CHRNA9, STAC, ATP6V0D2, CCDC136, NPAS3, FZD2, VMO1, IMPA2, BCL2A1, CCNA2, TUBB3, LRRC66, SAMD12, CCDC68, TMEM45B, SERPINB7, KRT28, TNFSF13B, SYT6, RASL11A, CTHRC1, UGT8, CYP27A1, BOC, SVEP1, PTX3, EFEMP2, CD14, FAM178B, FGF14, FKBP10, KLK13, PCDHA13, TRPC4, FSTL5, PLEKHO1, IL1R2, YPEL4, ZBBX, KIF25, TMEM132E, STIL, ARTN, IFITM2, ODC1, CCDC80, SATB2, HAPLN1, HR, FUT1, TNFRSF11B, HDAC9, TFF1, CEP55, ELF5, PLD5, PRDM16, SUSD4, XRCC2, TRPC1, LMOD1, ELL3, HK3, CLEC3A, ANTXR2, ZNF521, TXNIP, GPR149, TMEM215, PIGR, DEGS2, ADRA2A, MDK, SSX2IP, TMEM108, ATP6V1B1, KCNIP3, CLXN, RNF225, FGFBP1, ARHGEF16, CSRNP3, TACC2, RAB31, SYNDIG1, SLC8A1, PNMA8B, SMIM32, IQUB, NOS1AP, SLC9A4, RGS9, GABRB2, FST, LY9, EPPK1, DRP2, ACHE, LRRC43, RGMA, FETUB, S100A7A, TOP2A, MCM10, COL21A1, SLC26A5, CGNL1, MATN3, AKR1C1, TRIM7, AURKA, AKR1C3, MAP3K15, C1QTNF6, ZWINT, SLCO1C1, GMFG, CARD18, PNOC, SUSD3, PBX3, OTX1, HS3ST4, SLAMF1, CXCL12, MERTK, CD248, ADAMTS5, HAPLN4, NRG2, ACE, FGL1, SPON1, FAM227A, LRIT2, MEIS3, DENND2A, SPARCL1, KLK12, VWDE, SAMD14, SCIN, NNMT, ATP10A, SRPX, ERBB4, ROBO2, CFAP210, PARVG, RASSF2, NELL2, SLA2, DSCAML1, TSPAN11, KDELR3, GPR176, AOX1, LYPD3, CLU, GALNT8, CLDN20, MMP1, SERPINB12, NME9, LRRC4, ZNF732, DDIAS, PLPP4, COLQ, EVI2A, TSLP, PIEZO2, MMP19, SNPH, B4GALNT1, PLPP3, MMP2, RUNDC3A, COL10A1, H2BC9, RACGAP1, S100A14, C1QTNF9B, FBLN1, GXYLT2, HJURP, CENPU, ITM2A, SMIM43, PNMA8A, OTOP3, CRISPLD2, RASIP1, TMEM26, BIRC5, TSPAN13, CHST6, RSPO2, TYROBP, ESPN, C1orf226, TPH1, TMEM169, INSRR, MCOLN3, SHC4, THBS1, CYP4F11, NRXN1, SPAG8, ADAMTS18, CTXN2, RHCE, RBPMS2, JCAD, SHOC1, KCNJ12, FOXN1, APLP1, GINS1, SRPX2, SEMA3A, IRS4, DKK4, OSBPL6, STRBP, CYP2C9, FAM180A, ST3GAL4, CFAP90, NMUR2, BMP3, FBLN5, PRRX2, PRMT8, MISP, MAL2, MGLL, SCUBE2, LRRC2, MAPK12, ST8SIA2, RGS22, BEND6, PRELP, NECTIN3, CERKL, CLIC5, PDCD1LG2, RIPOR3, PNPLA1, EPDR1, PTH1R, PRXL2A, CBLC, CDC6, SLC6A20, SOX15, NEK6, NTNG2, GRIK3, NALCN, ADD2, HCN2, MRAS, PFN4, PDE1C, CST2, CR2, APCDD1L, ABLIM1, CCNE2, SEC14L6, CC2D2B, SAMD3, ASCL5, CHI3L1, ANLN, SMTN, NIPAL4, CPXM2, FNDC4, GLT8D2, PARM1, SHANK1, BAMBI, TTC16, DAPL1, SLIT2, LIN7A, LRFN5, SLC14A1, ZNF804A, TMEM100, SFRP1, RXFP1, RAI2, CMTM3, SPC24, ASPA, SLC47A2, FGF10, EPHX3, PCSK1N, VASH2, GALNT17, PLA2G3, CGREF1, KBTBD12, ADRA1A, ADAM33, TCF7, SLC39A2, TPM2, TRPM2, KRTDAP, C1QC, PPP1R3C, PCDHB12, E2F1, PKP1, CDCA2, ATP13A5, SYP, C11orf21, CMKLR1, ZBED2, JAKMIP1, DNAJC22, ADAMTS14, IPCEF1, DTL, VGLL3, OVCH1, PNCK, CD226, PRSS50, ASPM, FHL1, PURG, EFEMP1, POF1B, CTSW, TROAP, SOX6, CDCA7, CRABP1, DLX1, PMP22, PTPRN, PABPC5, SULT4A1, BHMT2, TAC3, FLNC, CDH10, VWC2, NMUR1, SDC3, MLIP, SCN2A, TNNI3, SULT2B1, DIRAS1, DPP4, TGM5, SGIP1, SCN9A, BIRC7, SPACA4, COL8A2, MYO3B, NTMT2, LRRIQ1, RRM2, KRT77, GASK1B, DIAPH3, SOCS2, TNNT1, KCNK4, HAS2, AGR2, GABBR2, LSAMP, EPSTI1, KRT17, GDF5, IGFBP3, CENPE, PLK4, TMEM40, FOLR2, DNER, HHIP, ALX4, BEX1, CEBPA, MGP, CDH6, NNAT, HOXB2, PTGS2, SOX5, LZTS1, RAB3D, ELMOD1, SYNPR, TPST1, SLC6A1, LRCH2, FGF1, SACK1C, SPMIP5, TMPRSS11A, RARRES1, SLCO5A1, MFAP4, SPESP1, SLCO4C1, KLHL14, FOLH1, ALDH1A3, RAD51AP1, FAT4, ADGRG2, ADAMTS10, FN1, CDT1, AGTR1, UBASH3A, TFAP2B, RFTN1, NOG, KCNJ11, CTNNA2, CMTM7, WAS, IRX6, SMIM10, CENPA, SPSB4, FKBP7, BMPER, SACK1E, CPED1, PRC1, ALOXE3, PIMREG, KRT222, MSX2

Column: 12903_2024_4866_MOESM1_ESM.xlsx-Sheet_1-Unnamed_4
Genes (1832): PODN, PAPPA2, GBP1, FLNC, NBL1, C12orf56, TSLP, FBXO2, TIMP1, MUC15, CIMAP3, C3, PPL, IGF2, RUBCNL, SLC4A10, COL1A1, ZNF732, COL3A1, NAV3, PNMA2, GOLGA8H, PRKAR2B, KLRB1, IDO1, SPTSSB, SOX21, COLQ, RCN3, PPP2R2B, RAP1GAP2, CCDC80, GEM, PBK, CACNG5, CCDC85A, CPXM2, PPARG, KCNS1, CCDC188, PTH1R, PAPSS2, MFAP2, TM7SF2, COL21A1, SAPCD2, PLPP3, CYP27A1, TMEM100, STRC, ALDH3A2, EML1, GAS1, VTN, SELL, ADRA1A, CDH26, SELPLG, COL14A1, KRT222, ANKRD35, DAPP1, ALDH1A1, EMILIN1, ZYG11A, SEC16B, ZNF683, CDCA2, TMEM52, MXRA8, CCL26, COL8A1, PTPRN, DEPDC1B, COL24A1, IZUMO1, GJB6, PRDM6, MUC19, KCNIP3, VSTM2B, ADAMTS7, PAK5, HLA-DRB1, SULT2B1, CST2, SGCD, SLC13A5, NDC80, LAD1, CDK14, NIPAL4, RBPMS2, ASPM, PSD2, FZD2, CHRNA2, TMEM150B, KLF2, H2BC9, CFB, FBN3, RASGRF2, TUBB3, DYNLT5, SERPING1, CNN3, TMEM176A, GNAT1, SNED1, SSX2IP, EZH2, C3orf80, ATP6V0D2, RUMY3, COL19A1, CTSK, PNMA8A, HTRA1, SH2D1A, SLC35F1, KANK2, ENTPD8, ERAP2, SHISA7, SEMA3A, NRXN2, PMEPA1, LZTS1, PDGFRA, LAIR1, GXYLT2, ARHGAP20, PFN4, GYG2, C1QTNF6, SPON1, MLLT11, HCST, ULBP1, NPBWR1, NCAPH, TOP2A, NMUR2, CFAP46, CTXN2, CENPU, FGFR3, GRIK5, RACGAP1, CHST6, KCNK4, COL4A2, GIPR, F5, SBSN, CD3E, SSTR2, BEST2, E2F2, MUC12, BHLHE22, PTGES, PPP1R3C, B3GALT5, IL36RN, CLDN20, UBE2C, ZCCHC18, PYHIN1, SCGB3A1, ANKRD18A, LAMP5, CLEC11A, TFF1, RALGPS1, DHRS9, CD300C, EOMES, HEPH, FKBP7, ADD2, PDE1B, SLC6A1, TMEM221, GCNT3, SCN1B, JAZF1, ANTXR2, PRKX, TRIM7, CSMD2, OGN, PRDM16, SGCZ, KRT4, KRT3, TMEM132E, SYN2, FOXN1, LIF, FHL1, DCC, LRRC66, ZAP70, ZNF423, ELF5, FAT4, FRMD7, KRTDAP, TNNT1, SEZ6L2, SERPINA3, CRLF1, ABCA8, MRGPRX3, FSTL5, HSD11B2, CCNB1, DAPL1, NGFR, RNF112, JAML, ADGRB3, HMMR, CCNA2, TCF7, MXRA5, HHIPL1, TMEM169, PLPP7, GALNT6, IL11, CCDC184, GAD1, SMPDL3B, DSG1, CD40LG, IQGAP2, IL4I1, NALF1, FGL2, PLD4, RAPGEF4, AJAP1, ZEB2, TRABD2B, S100A14, IGSF21, ODC1, CCL24, ABO, RGS22, PCDHGA12, PBX3, SYNDIG1, SYT8, SPRR3, TROAP, OBP2A, PI15, MAP3K21, ADRA2A, TGM6, SPRR1A, SPOCK1, DPF3, TPM2, GSDMC, DMBT1, NXPH3, CCNB2, CATSPERZ, SHOX2, KLK12, VGLL3, COL5A1, HAGHL, SCEL, CCDC68, OSBPL6, PTK6, SYT6, IPCEF1, LRRC2, ANPEP, FGF1, FUT1, PIEZO2, TPPP, CSF1R, CENPF, CYP4F11, VSNL1, EML5, SLC44A5, PTGER2, LRRN3, TMEM154, APOE, CHRM4, ALDH3B2, COBL, UGT8, MYH14, CPXM1, FNDC1, DSG3, ZNF804A, BUB1, TACC2, TRPC1, EVPLL, KIF11, EPHX4, WDR76, STAT4, UBASH3A, TMTC1, CACNB4, INSRR, GABRA2, NOG, FKBP10, CNRIP1, INPP4B, PCDH18, MC3R, HBA2, FBN2, SPARC, PHLDA1, FAM227A, GRIK3, SLAMF1, PRMT8, PPFIA4, RNF144A, ESRP2, MAPK12, CHGB, ADAMTS3, SLC16A6, RFTN2, VASH2, LSAMP, SLC25A10, SHC4, ADAMTS5, AQP3, TPH1, ZNF385B, MMP9, ABLIM2, CHST11, NECTIN3, RAI2, KLHDC7B, KIF15, SNPH, NQO1, TIMP3, EFCC1, DNER, LRFN5, PDGFRB, ERCC6L, RNF225, CACNG2, CARMIL2, HK3, MLC1, SYT11, GASK1B, ATP1B1, NUF2, EVPL, SLFN13, FAM3D, CAPSL, DPT, ENPP1, CRISPLD2, TRPM2, SLC47A2, CKB, ST6GALNAC5, CADPS, PTHLH, CYP26A1, PITX2, CD14, PGLYRP3, EDDM13, STK31, FMOD, TRAF5, MKI67, SERPINE1, TRPV3, DQX1, BRME1, MEIS3, ISLR, SPOCD1, MDH1B, PIMREG, CCDC170, NWD2, SEMA7A, DNAH6, PHF1, CDO1, PRF1, C1QA, PRR11, CYP2J2, GINS1, MOXD1, SERPINB13, CACNA1C, KIF20A, C14orf132, RAD51, CDKL2, C1QTNF9, FAIM2, CYP4F3, CDT1, CAPNS2, CDC45, GYPC, SERPINB12, PCDHB11, IGFBP4, PLA2G4E, TUBA1A, SCUBE1, HAS2, MRC2, PRSS12, CDH6, BMP3, ALOX12B, CCDC136, CKAP2L, ECRG4, IRX6, NOX5, SGCG, KIF4A, RAD51AP1, EFEMP2, SLC9A4, MAP3K15, SCUBE2, TMEM26, ZNF80, CATSPERT, ZFR2, PIP5K1B, CILP2, TMEM176B, SH3RF3, LGALSL, FCGR1A, CD248, KCTD12, C1S, DCHS1, PSAT1, GBP5, LGALS9C, PARD6B, TRPC4, EFEMP1, OSR2, GCKR, MALL, CLIC5, SYCP2L, TTC16, GRID1, LCE3D, MYO1F, FST, FSD1L, CRYM, CTHRC1, COL6A6, GPR26, TNNT3, HYDIN, CNKSR1, APBB1IP, BMERB1, NOX4, ADH7, TIMP2, MMP1, LCTL, GABBR2, AMN, SYTL5, GALNT8, CCR10, LRRK2, FAM111B, CLSPN, P3H3, GZMA, CDYL2, TRPC3, DSC3, MYL3, ARTN, SYNE1, S100A7A, TTC22, MAPK13, ASIC2, SPAG8, KCNE1, RASL11B, CPZ, WFDC5, ZBTB7B, SCN2A, KIAA0319, MICAL2, IGFN1, SKA3, SPACA4, S100P, ADAMTS19, TNNI3, HAPLN4, LUM, ROR2, ESPL1, KCNJ11, SMIM43, HMGA1, RUNX1T1, CENPI, KRT1, C11orf16, ARHGAP22, GABRA5, CCDC89, GPR149, LYPD3, PATL2, SH3KBP1, CHRD, FGF14, PLA2G4D, TICRR, MUC16, CPNE4, GRM8, GRIP2, TYROBP, EXO1, SGIP1, CLEC3A, PLA2G5, SELENOM, PRELP, BUB1B, ALOXE3, DTX1, ADAM12, MMP16, ERBB4, TNFRSF11B, AKR1B10, FN1, SPARCL1, CELF4, CEP112, UBQLNL, GPR176, SAMD11, MRAS, SIGLEC11, LMNB1, LRRN4CL, PNOC, SEZ6L, ALDH1A3, SLC6A11, C1QC, BOC, LIMD2, KLHL4, NMU, ROBO3, SAMD12, GRIK4, FUT2, FAM3B, RNF183, SFTPC, CEP85, LOXL2, EPDR1, COL5A2, PID1, ARHGEF40, FER1L5, ITGA4, THBS2, LMO3, EPCAM, SOX6, ABCC1, CPQ, LNX1, CHRNA1, RSPO3, KIAA1755, ANGPT4, HPSE, CP, MLIP, CD274, HSD17B14, BPIFB4, THBS4, XRCC2, LOXL1, KIF14, ACTN2, PABPC5, SAMD14, LCE1F, BMP4, LRIT2, C1QB, HCK, SYNPR, ADAMTS10, PLA2G4F, KCNK7, PRRX2, OTX1, TBXA2R, CDCA8, MMP2, COL22A1, DMD, ZFPM2, C8orf48, GABRQ, RRM2, SCARF2, TMEM108, SAMD3, LAMB1, RBM46, COLGALT2, CERCAM, CBLC, PRSS50, CYTH4, ATP10A, SMOC1, CARD18, PCDHB12, MS4A6A, CHRM3, NTNG1, ASPHD1, RGS11, DACT3, TMEM240, FOXF1, HRH2, MRGPRF, SERPINB3, LRAT, ZNF521, OR7C1, GSTA1, RPH3AL, DOK6, PLEKHA7, KLK6, SERPINF1, GFRA2, AXL, ORC6, ST8SIA2, SMIM10, MILR1, KRT6B, PLEKHO1, CC2D2B, FAM240A, NAT16, C11orf21, LAYN, CXCR3, SYT14, PLA2G3, SLCO4C1, C1orf226, RXFP1, SPTLC2, PIGR, SERPINA1, CLXN, DNAJB13, CPN2, LRRTM4, RNF150, RAB42, SOBP, THPO, BRD2, SCML4, KRT28, FA2H, LRRC18, TWIST2, GATA3, UPP2, IQGAP3, EPHA3, PRRT2, PAQR5, SLC38A3, IL2RB, HLA-C, GAL3ST3, ZBBX, MYB, CLDN4, KLRD1, FBN1, CMKLR1, MTARC1, TAP2, PRDM8, ADAMTS12, MKX, PDE5A, NEK5, SPMIP5, MFGE8, KRT81, NEBL, CENPK, GRHL1, NCAM2, PPP1R14C, PCDH19, KRT76, PNCK, PDE3B, ASPNAT, VCX, CNFN, SERPINH1, CD226, PIWIL2, PIANP, TFPI2, C11orf87, FAM133A, FAM222A, APOBEC3H, PCLAF, BCL2A1, ADGRG6, HSPB2, CILP, FOXQ1, EVI2A, SPATA13, ST8SIA4, RAB3D, KCNJ6, PLD5, VWDE, SYT3, SMTN, HTRA3, TMEM45B, CDCA5, IQSEC3, FSTL1, CYP2C9, GPR63, SOX13, KERA, PLAC8, FGF19, RAPGEFL1, KCNJ12, ZBED2, SPOCK2, TGM3, OLIG3, SACK1C, DNAI7, MST1R, SEC14L2, GAP43, INSC, CFAP57, OR7A5, HMOX1, SULT1C4, DDR2, COX7A1, EMID1, SLIT2, SRPX2, PLA2G2A, KIF21B, VSIG4, CKMT1B, TH, PDCD1LG2, MSX1, SNX10, DPP6, DRAXIN, AEBP1, GRIN2D, ADAMTS18, NPAS3, ITIH5, DYNLRB2, BICC1, FNDC4, ASRGL1, SLC22A16, ARHGAP9, COL26A1, IGF1, ANKRD45, GPR158, FAM131B, KCNJ5, ZNF578, DTL, FBXO39, ACSS3, HBB, P3H1, FAP, SLC2A12, DNAJC22, ITGA1, NTRK3, CDC25C, UGT1A6, FRMPD3, ESCO2, NFATC4, KCNA3, TSPAN13, ADGRB1, RIPOR3, MFAP5, CSDC2, SCIN, TRIM46, FCHO1, RASL11A, RASSF9, CDCA7, DBX2, ILDR2, ELMOD1, DDIAS, SLCO5A1, UCHL1, TACR2, POPDC1, ANGPTL7, EPHX3, STYK1, NTMT2, CTXN1, GJB3, ODAD2, DLX1, CCDC177, RIBC2, ALX4, DIO3, WNT2, SLC26A5, PPP2R2C, PCDHAC2, AMER2, ECT2, TAGLN, ABLIM1, LPAR4, BIRC5, CHN1, LOX, SLC16A14, CAMK2N1, GMPR, HLA-DQB1, GABRR1, BICDL2, CENPA, NPTX2, TCL1A, DCHS2, SLIT3, KLK7, CYSLTR2, SLC39A2, FAM162B, C1QTNF12, SLC68A1, LAMC3, LBR, CD163L1, MAD2L1, SPRR1B, GPLD1, SLC52A3, CGN, BAMBI, DPF1, UGT1A7, ASF1B, SPESP1, WIPF1, WNT8B, HSFX4, KCNK13, AKR1C2, TSPAN4, FCRL6, COL12A1, KRT17, GINS2, SFRP4, DOK2, LRRC10B, SLC1A6, NIPAL1, TRPM3, KDELR3, ALPK2, CALB2, COMP, FGF10, HAPLN1, SIRPD, MGP, SLC25A5, AADAC, QPRT, LRRC4, LGI3, A2ML1, DLGAP5, JPH3, CTNNA2, JPH1, RSPO1, BARX1, MERTK, TAGLN3, MELK, SPINK7, SPSB4, SIGLEC1, KLK11, GSTM5, PDZRN3, SDC3, C1QTNF9B, CEBPA, PRPH2, RFLNB, COXFA4L3, STXBP5L, COL11A1, DMGDH, RORB, MAL2, ACR, SLC24A2, GUCA1A, KIF5C, CD163, APLP1, TK1, TSPAN11, RGMA, PTGFR, PRKD1, SNAI3, TWIST1, IGFL2, CD8B, SLC27A2, LRRC4C, CEP85L, PAK3, SLC4A8, IGDCC3, PNMA6A, CCR1, CALHM5, SPRR2G, CCNE2, UHRF1, KCND2, RASIP1, BGN, B4GALNT2, CPED1, ELL3, UCN, ESPN, KIF2C, EPS8L1, PRRX1, SPTBN2, DIAPH3, DRP2, DNAJC12, BEAN1, ANLN, PLK1, JCHAIN, CD6, MATN3, IFITM2, RARRES1, SOAT2, NTNG2, UGT3A2, THY1, YPEL4, COL1A2, TXNIP, DNAH5, CRABP1, PARM1, CEACAM6, LRRC43, ARID5A, NRP2, SCN9A, COL6A1, COL9A3, STUM, SLCO1C1, IGFBP3, PRKG1, CDC6, COXFA4L2, FGFBP1, AUNIP, KLK1, DZIP1, LPL, CTSF, TCF19, SPRR2D, SYTL2, DPP10, EVA1A, CTSW, CBX2, TMEM200B, GOLM1, TUFT1, TPX2, IL1RAPL2, IRS4, CHSY3, CHST7, AGTR1, SHANK1, CHP2, PTGS2, MMP19, HOPX, MYEF2, PPARGC1B, ATP13A4, CYS1, RGS17, VIPR2, NOS1AP, IQUB, RASSF4, LRRC38, SMIM32, HS3ST4, DNAAF4, AKR1C1, LPO, ADGRA2, CAVIN3, SOWAHC, FRZB, LONRF2, HSD17B3, ZWINT, LRCH2, SOX5, ENPEP, CYP26B1, TBX21, NCAPG, GTSE1, MAP1B, CMTM7, ZP2, ADGRB2, COL6A3, EPPK1, PCARE, MYCL, BIN2, SUSD4, E2F1, CDK1, NRXN1, RAB3B, EYA1, BMPER, FBLN1, SKAP1, ITM2A, CRACD, CXCR6, BEND6, ADGRG2, BHMT2, TMPRSS11F, SSPN, RBP3, POU5F1, ABCB4, SLC9A2, CDR2, ARHGEF16, WDR17, PTPRN2, ADAMTS2, MSC, OIP5, DNALI1, BRINP2, GNG2, LGALS7B, STIL, VTCN1, MYO3B, PTX3, BSPRY, CPNE5, ATP6V1B1, ZNF469, GLTP, PPEF1, GABRP, THBS1, FGF7, DAB2, LGR5, KCNA6, ITGBL1, C3AR1, CBLN2, NKX2-5, KCNT2, HECW1, KLHL13, RAB31, EPB41L4B, IL1R2, TRPA1, RAB3IL1, ALDH5A1, CABLES1, FOLR2, GLDN, F13A1, NID2, NKX6-1, ST3GAL5, ITGA7, JCAD, EDA2R, HPN, HCLS1, NMUR1, KIF21A, IMPA2, MFAP4, NRK, C3orf70, ITGAL, HYAL1, ZC3H12B, ADGRG5, OLFML2B, ADAM33, LRP1, SMOC2, SLC10A6, KCNQ3, IL18RAP, GBP6, RASSF2, SVEP1, CGREF1, SIGLEC12, DPEP1, P2RX6, RGS18, E2F8, F2RL2, SLC35F2, LDLRAD4, TMC4, HR, PARVG, KCTD16, SUSD3, ZDHHC2, LHFPL6, MELTF, DEPDC1, SIX3, FAM178B, ITM2C, SOX11, ALX1, SAMD4A, GPRASP1, PDGFRL, SH2D2A, CYP4F22, FOXE1, DUSP4, POF1B, MYBL2, CDC20, MISP, PCDH9, HIC1, KLK10, ELOVL2, GPC6, CASZ1, GSTM3, PLXDC1, ANXA6, SP6, PKN1, POPDC3, HDAC9, ESPNL, GRB14, SSC5D, ITGB3, IL18, KRT86, MDK, METRNL, ANGPTL1, DIPK1C, ZEB1, PNPLA1, MRPS24, C1QTNF2, JAKMIP1, DENND2A, PRODH, SLC15A1, ITIH6, CALML5, TC2N, CYTL1, CGNL1, TMEM130, GPR171, SOX15, KCNH1, DGCR6, TENM1, SPRR2B, CENPM, DSC2, ASPN, VCAN, PNMA8B, NCAM1, CEMIP2, ZNF57, SOX2, GAB3, SYDE1, CPE, NALCN, NUSAP1, ARHGAP4, ACKR4, TMEM200A, LAMA4, INHBB, CHDH, SLC14A1, SLC16A10, UGT1A1, C14orf39, KIF18B, BPIFB2, FAM25A, LCN2, SERPINB4, NRG2, ASCL5, FILIP1L, SFRP1, SGPP2, NUDT8, SCARA5, PMP22, GRAMD1B, FAM78A, STRBP, FETUB, THSD7A, DUSP15, GLT1D1, NEK6, COL6A2, IL17RB, SHISA4, HCN2, GPRIN3, GDPD2, RSPO2, CD209, KIAA1549, CYGB, NNMT, CSPG4, PLCB2, CENPE, CR2, XPA, LYPD6B, SLC2A10, ATP6V1C2, LRRTM2, GGT6, SACK1E, CD2, C10orf90, PDE3A, VASH1, TRAM2, RMI2, ENPP5, PAEP, AMIGO2, DIXDC1, GRHL3, KIAA1549L, PHYHIP, IGSF1, FOLH1, NELL2, GLRB, ROBO2, SHH, NPPC, CD96, TMT1B, SP7, NID1, NNAT, RFX8, PI3, ITGA11, CHI3L1, HLA-DRB5, OMD, SLC12A5, LRRC15, ERMN, FCGR2B, SMTNL2, GUCY2C, NICOL1, PWP2, SULT4A1, TMEM92, MICAL1, CSMD1, GDF15, ACHE, DMRTA1, TNFAIP6, NEK2, NIBAN3, CYP4F12, MMP3, SLC2A3, AK5, KRT6A, NFE2L2, SP9, SEMA5B, ATP13A5, COL10A1, PKMYT1, CXCL12, TMEM40, GALNT17, VWC2, RGS6, SATB2, ANKRD22, MCOLN3, RTN4RL1, KLF5, SULT1E1, COL5A3, SLC8A2, MRAP2, TUBB2B, DUSP6, CORT, TFAP2B, FAM171A2, CDH23, NAP1L3, SHISA9, PRXL2A, GREM1, POLQ, SLC12A1, FAAH2, CAMK4, SPRY1, MSX2, TRIP13, PIR, NKG7, KRT83, SLC43A1, IGFBP5, PPFIA2, CAPN8, GPSM2, TENT5B, IL36A, RIMKLA, RFTN1, BATF3, UBE2T, CRYBG2, OVCH1, DIRAS1, JAM3, TDRD10, GPX8, ACOX2, SLC6A20, STARD3NL, LMOD1, SLC6A4, SLC39A14, NTN4, GPR88, SLC4A4, PLOD2, KLK13, PDE1C, RCAN2, SULF1, C6orf141, FRAT2, COL16A1, PTPRO, TMEM215, COL23A1, APELA, KBTBD12, C1R, SERPINB2, SLA2, RPRM, SPINK5, KLRG2, SLC17A9, FBLN2, PRC1, BIRC7, HS3ST5, SLC5A9, GPX2, RHOXF1, SALL4, TRABD2A, PRSS35, COL8A2, ASTN1, BPIFB3, EPHA5, PAX1, RHCE, ZDHHC19, NTRK1, CSRNP3, RNF180, GZMH, CLMP, LRRN1, SARDH, CSTA, AURKB, ADRA2C, SH3TC2, DAAM2, PODNL1, NOVA1, CREB3L1, FAAH, FAM180A, CLIP3, VSTM4, FBXL7, AGT, ACE, SHD, EPSTI1, AKAP12, PGD, VIM, TMPRSS11A, HNF4G, CXCR5, PLXNC1, KRT77, GRM4, MEGF10, LYPD1, APCDD1L, CFAP90, DGAT2, SLC60A1, NME9, ZNF273, METRN, MCM10, CDHR1, NEIL3, DCAF12L1, SOCS2, PAM, LY6D, APBA2, PCSK1N, CR1, DEGS2, TAC3, SDC2, ARSL, CRISPLD1, GMFG, ZNF488, RGS7, NELL1, BEX1, GDF5, STARD13, ILDR1, SRPX, AMPH, ZNF296, ZNF365, GNAZ, FGL1, MPPED1, RRAD, LRRIQ1, C5orf46, DPP4, TPST1, TNFSF13B, CIDEA, CFAP210, DNM1, CACNA1G, KLHL14, FOXF2, P4HA3, TMEM119, LAMA2, LRIG1, FOXM1, EPHB6, PURG, SAMD9L, CLU, B4GALNT1, SEC14L6, KPRP, RUNDC3A, RDH12, GPC3, CMTM3, ENTPD1, TMEM71, ZNF367, HLA-DRA, IRAG1, ZFHX4, AURKA, HOXB2, C2orf72, CYP2C18, DAB1, OLFML3, PLAT, PAIP2B, GRIA3, PCOLCE, ITIH2, TP53I11, ACY3, MMP8, MGARP, PARP15, NRARP, ECM2, NCALD, HLA-DMA, SDR16C5, OTOP3, ISL2, EPHB2, KCNQ5, C1QTNF7, CDC25A, DNAH2, CHRNA9, PTCH1, RNASE2, ASPG, PTPN20, WDR86, VMO1, TMPRSS11D, SNAP25, PDGFD, ADAMTS14, ASTN2, HHIP, RAET1L, KNL1, PLP1, PTGIS, SEPTIN3, SEMA3E, CDH10, LRRC37A2, PRR16, CDH11, PRSS3, STK32B, ALPL, ICOS, CDC50B, CYP2C19, HMCN2, ISM1, MAB21L1, LIN7A, GLRA3, NKAIN4, CERKL, MYH15, AKR1C3, SGCE, PLA2G4C, MYBPH, DSCAML1, DOK5, SERPINI1, ITGB5, WAS, CYP4B1, UBE2QL1, CAPN6, TMEM184A, CST7, FNDC5, AKAP19, CSF1, ESM1, ATP8B1, XPNPEP2, DACT1, NTS, HTN1, RARRES2, ALDH1L2, PDZD7, CKMT1A, PLK4, INSYN2B, GZMM, TM6SF2, IFITM1, PF4V1, SPC24, SLC1A7, PPM1E, RUFY4, MLXIPL, GSC, AGAP2, LHX8, MGLL, FAM43B, AOX1, NREP, CFAP47, SYP, MAPK8IP1, PMEL, INHBA, HJURP, SLC8A1, FBLN5, LGALS1, AGR2, SHOC1, GASK1A, LTBP2, ADRA1D, RASL12, PCDHGB7, IGDCC4, PKP1, PCDHA13, PDE7B, HSPA12B, CFAP91, GNG4, MAEL, IYD, TSPYL2, SV2B, BNC2, VCAM1, ADCY2, STAC, AZIN2, LY9, LCP2, DSP, NDST3, SLC47A1, KRT78, CACNA1A, ENPP6, MTCL3, TCHH, ZCCHC24, SLC5A5, USP44, SERPINB7, GLIS1, TTK, CCDC40, RGS9, DLX2, TMEM59L, SERPINB11, EDN3, FZD10, POSTN, OPCML, ACAN, ADORA1, MANSC4, MCF2L2, ST3GAL4, DCT, MATK, GLT8D2, ACOT11, SNX31, AMDHD1, CEP55, PACSIN1, TGM5, PLPP4, MAGEL2, KIF25, GPR15LG, CORIN, C11orf96, ALDH3A1, MND1, GALNT15, SLC41A2, SLC24A5, MYO5C, ASPA, MYL9, TRIM16, MYO1H, S1PR1, OLFML1, GABRB2, LRRC17
